Paper: PMC10035757
Source: Rummagene, which extracts columns of genes from supplementary tables. Genes are given as human symbols even where the study used another organism, and not in the table's order.

Column: nihms-1882206.nxml--Gene
Caption: collagen types I-V, X-XI alpha 1 chain (COL1, COL2, COL3, COL4, COL5, COL10, COL11) (**Table 1**)  qPCR Primer Sequences for cartilage and synovium markers. ACAN: Aggrecan, COL1: collagen type I, COL2: collagen type II, COL3: collagen type III, COL4: collagen type IV, COL5: collagen type V, COL10: collagen type X, COL11: collagen type XI, GAPDH (housekeeping gene)GAPDHCOL10A1COL2A1COL1A2COL11A2ACANCOL3A1COL1A1COL4A1
Genes (9): COL4A1, COL11A2, COL2A1, ACAN, GAPDH, COL1A2, COL1A1, COL3A1, COL10A1
